Paper: PMC3870628
Source: Rummagene, which extracts columns of genes from supplementary tables. Genes are given as human symbols even where the study used another organism, and not in the table's order.

Column: CDI2013-325318.nxml--Chemokine
Caption: subfamily members of chemokines involved in the pathogenesis of liver disease are summarized in **Table 2**  Chemokines involved in the pathogenesis of liver diseaseCXC subfamilyCXCL1CXCL2CXCL3CXCL4CXCL4L1CXCL5CXCL6CXCL7CXCL8CXCL9CXCL10CXCL11CXCL12CXCL13CXCL14CXCL16CXCL17CC subfamilyCCL1CCL2CCL3CCL4CCL5CCL7CCL8CCL11CCL12CCL13CCL14CCL15CCL16CCL17CCL18CCL19CCL20CCL21CCL22CCL23CCL24CCL25CCL26CCL27CCL28C subfamilyXCL1XCL2CX3C subfamilyCX3CL1
Genes (44): CCL1, CCL11, CCL13, CCL14, CCL15, CCL16, CCL17, CCL18, CCL19, CCL2, CCL20, CCL21, CCL22, CCL23, CCL24, CCL25, CCL26, CCL27, CCL28, CCL3, CCL4, CCL5, CCL7, CCL8, CX3CL1, CXCL1, CXCL10, CXCL11, CXCL12, CXCL13, CXCL14, CXCL16, CXCL17, CXCL2, CXCL3, CXCL5, CXCL6, CXCL8, CXCL9, PF4, PF4V1, PPBP, XCL1, XCL2
